Paper: PMC9357191 (part 27 of 28)
Source: Rummagene, which extracts columns of genes from supplementary tables. Genes are given as human symbols even where the study used another organism, and not in the table's order.

Column: cir-22-0040_supplementary_tables_s1-s7_suppst1-7.xlsx-Supplementary_Table_S3-Unnamed_189
Caption: Click here for additional data file
Genes (458): DUS2, CACNG6, IGFLR1, FSD1, EGR1, COX14, PAN2, D2HGDH, LYPD6B, ZNF449, MOCS3, PHIP, TMT1A, BEND3, NDNF, RECK, SCAND1, SRSF4, RPL28, DUT, PRICKLE1, DNAI4, FAM53A, PDCD4, YIF1B, PPP1R3A, PSD3, EPHA4, DGKZ, PROKR1, RNF2, MNS1, UCKL1, TRAPPC9, TALDO1, CNIH4, GALNT1, ACAP1, MAP7D1, SRRM2, MT1E, LARP4B, BLCAP, ZC3HC1, RGS1, ADAMTS10, SESN3, DENND5A, NEURL1B, LYRM2, PADI4, LCAT, RBBP8, APOBEC1, TBC1D9B, PPP1R26, FLOT1, AK3, CYP2B6, MRO, CHIC1, NUCKS1, GTF3A, RNF32, ORC1, UGT3A2, AQP8, DIDO1, PDE7A, RTKN2, GRAMD2B, EIF3B, MAPK8IP2, VPREB3, OXSR1, PUM2, PLIN2, TNIK, MID2, KIF3B, NEUROD4, CBX7, FYB1, DHODH, NANOG, PHF3, EXOSC10, GALNT2, AURKA, MAN1C1, DUSP15, TOR3A, TMEM268, HDLBP, STON1, IRAK2, VNN2, AUH, SLC50A1, SHISA2, SETD9, KPNA1, LCMT2, HSPB3, NBN, HBEGF, NDUFAF6, KCNS1, AKAP9, CSRNP1, SLCO1B3, ARHGAP39, RFX5, HMG20B, TPST2, SPEF2, PEA15, ZFP69, TERF1, EMSY, RNPS1, COPS5, CD1D, ELK3, AP2A2, ENG, TROAP, SFT2D2, ATAD2B, AGPAT3, LRP10, ITGA6, PLAAT3, SMC2, NAA50, MYH10, ITGA10, QSER1, IL1R2, NRP1, SMARCC1, POP5, ST7L, IMPDH2, GZMM, C3, HPCAL4, GNPDA1, TRPC1, FAM76B, NODAL, MOB2, SVIL, KCNK5, LCMT1, SRPK1, BCL2, RGL2, TSLIG3B, ATP5F1D, RAPH1, AMBP, CCNC, TMBIM1, OR11H4, NAT10, SOCS3, ISG20, TSPAN2, DQX1, NETO2, TP53BP2, OSBPL3, LSM14A, DPM3, DGKD, AGPS, SLC35D1, TBL1X, WDR86, RASA4, MRTO4, HRH4, ABCB7, IL6R, PNPLA7, P2RX4, HRH1, PAPLN, TUBGCP2, KPRP, NIPA1, CEP170, TMEM223, ME3, RHPN1, DNAJB2, ANKRD13C, CAAP1, RPLP0, SLC7A1, NBEAL2, LRRC10B, OPN5, GPC4, FBXL14, CDC50A, SERPINH1, DAP, COL11A2, GTF3C1, TXNRD3, CAND1, SNX5, RNF34, COX8A, SORD, IFITM2, CEP57, NUSAP1, GALNT10, BAALC, POMK, HPCAL1, TTC32, HIGD1A, LPAR6, ZNF684, MYC, EEF1B2, PRR14, UCK1, RPL18A, ZNF277, DOC2B, TOMM34, NPL, MBD4, TMEM107, PRPF39, RFLNA, GAPDH, FEN1, GTF3C6, IZUMO4, TPGS2, TRAPPC12, SOX5, CAP1, TRIM44, TCF20, PRELID3B, MRPS2, NME4, SKIL, DLGAP4, POF1B, NCAM1, GSTM5, OSBPL9, CCT4, LAMA3, ACTN2, ANTXR1, SEC61B, RWDD1, PDE8A, TM2D1, PTGS1, RBM10, PTGIR, GMPPB, PRCC, WDSUB1, CTSC, HIVEP2, ERG, NCOR2, SNX29, SP110, ITGA3, ZBTB5, PPM1J, CIBAR2, C15orf62, AHCYL2, DRAXIN, RMDN1, KIF22, SMIM8, CLEC6A, EIF5A2, MAP2K6, GSTK1, SERTAD1, ARHGAP45, WBP1, GRIN2A, ATRNL1, HCRT, ARHGAP35, HTR7, ANKRD11, SYK, GAMT, CAMK4, SGCB, TIAM1, MORC3, FBLN1, CHERP, KLHL7, RHOA, PSMB3, ARFGEF2, SERPINB9, RASD1, GTF2IRD1, GTF2E2, CCL5, LRRC8C, TAF7L, USP43, UGCG, TMEM100, JADE2, PLD3, ANKS3, GLCCI1, PDCD1, GUSB, GAB2, ALAD, OVGP1, SPATC1L, FUS, NR4A3, PCTP, S100A10, NPSA, CCDC59, CDCA5, MYO1F, USP20, GPCPD1, SCCPDH, REN, EEF2, CYB5R1, SYNRG, CDC123, KLF4, SP140, CD93, CDK2AP1, WDR91, PLA2G2E, CASS4, RHOJ, TNIP1, MYO1G, PSMD6, CERKL, LHFPL2, CYS1, YBX3, RCE1, MRPS18B, RPH3AL, MPEG1, VDAC2, CRMP1, LRPPRC, POGLUT3, HPS1, C1orf198, MAP2K7, BLOC1S3, PRPSAP2, FAM43A, FBLN7, ZNF212, INTS12, C1orf115, CDC6, PIKFYVE, TPM3, LIG1, EYA4, SSBP3, CDC23, ITPK1, KLF6, FNTB, DDRGK1, PTP4A3, AIMP1, LDAF1, S100A6, PATJ, HLA-A, TTC39B, PLAU, NPEPL1, KCNAB2, POFUT2, CARHSP1, RWDD3, DPP9, CEL, CIMIP4, PDCD10, EQTN, PLCB4, TTC27, AQP9, ZGRF1, CRCP, ACSS2, BASP1, HOMER1, ERCC6, RAD9B, METTL1, WFDC2, TNNC2, ARL6, ZNF771, DDX6, AR, CRIM1, C11orf96, SUSD6, SIGIRR, ST13, REC8, GNAO1, CTH, DPY19L3, ASGR2, UXS1, SLC30A5, MSL3, C15orf40, GLA, RPS6KA4, BPIFB1, EVX2, SLC6A3, PON2, RAVER1, CYSRT1, NAGPA, PMM2, NEURL4, TRAPPC4, SAP30, GPX3

Column: cir-22-0040_supplementary_tables_s1-s7_suppst1-7.xlsx-Supplementary_Table_S3-Unnamed_190
Caption: Click here for additional data file
Genes (461): TUBB, PRF1, VAPA, TECR, SERTAD4, GLRB, DNAJC1, SOX4, CAMSAP2, TOP2A, PRKCSH, UTY, LDB3, SMAD4, TMED10, UPK3A, DNTT, PRAM1, ACADM, QPCT, HSH2D, SAYSD1, BCL2A1, DGAT2, CHMP3, C1orf122, DTX3L, RIPPLY3, NTRK3, FHIP1A, SLX1B, RALY, FCER1G, MEN1, HMGN5, NOTCH1, ALDH2, PI4K2B, LRRC17, OLFML2B, RPIA, MYOCD, LITAF, ATP6V1D, STT3A, EIF6, METTL25, PTDSS2, RAB4B, ITM2C, PHC2, PKIG, CAV2, SULT2B1, IFIT1, NDUFB8, MPP3, TXN, SARAF, BCL3, TNFSF15, SKA3, SHOX2, RUNX2, PDK2, EIF2B5, PTAFR, SH2B1, TAF8, ACE, KCNJ9, CNTLN, F13A1, BOLA1, CMC2, ARHGAP4, CAP1, ING1, FURIN, GALNT1, DLX3, ANXA10, IPO7, FBXL16, LPCAT2, MED11, SH3BP2, TCEAL8, PRMT8, MT1H, WDR11, RPL7L1, PSMA5, ZFP30, MGST1, NCAPH, UBA7, ANKRD28, RALA, PER2, CREBRF, FBRS, LIPK, RASA3, MID2, TRIM59, CDKN2D, SYPL1, HEATR5A, GFI1, EEF1AKMT2, SMARCAL1, GPRASP2, RLF, RABGAP1L, ESCO2, UBE2N, CRYGN, EZH2, CARHSP1, FLOT2, ZCCHC14, KMT2A, C6orf15, SLC30A3, STAT5A, AKAP1, CD53, IFIT2, CHLSN, SCIN, RWDD1, GPI, SACK1D, IPO13, SFT2D2, PHF19, CLYBL, RRP12, CDC25C, SF3B3, TAGLN3, KTN1, IWS1, SLC22A9, LRRC45, CYTH3, NDUFA1, SCAMP1, STIM1, PTK2B, G3BP2, ANXA2, EXT1, CNOT6, EIF5A2, COPS8, CNDP2, FAM3C, ZNF326, RNH1, NDUFV1, HMGB3, ETF1, RPL27A, CCDC71, SRSF5, FZD4, MAN2A2, NUP210, PGAM1, C4B, FASTKD2, CD84, SRI, FOXN2, CD93, RPP40, GATA3, FASLG, SMC5, RPL12, SST, NUDT1, MAPKAPK2, CHRNB1, TRIAP1, MAD2L2, TPRA1, SLC44A1, IQGAP1, EIF3B, CD226, NDUFA7, H2AX, GBP4, DEDD, STMN1, PSMA1, ALMS1, PTGER3, UBC, CACNG4, CCDC167, LRP1B, PDE1B, EPS15, TMTC4, DOK2, MAGI2, MTCL2, HK2, MID1IP1, POLR2M, CARD6, LAMTOR3, GORASP1, GDAP1, LYSMD2, SOCS1, XAF1, MSANTD4, IL18RAP, SAR1B, API5, CD300C, BMP6, TMEM237, EFTUD2, DPYSL4, CSF1, ZNF692, HTR7, RORA, GLYCTK, COX17, KLK8, TADA3, GLCCI1, ZXDB, KCNAB1, CNEP1R1, SLC6A6, NSMF, MACROD1, PLOD1, IRF7, ANKMY2, MMP12, EIF3I, RPL35, TMEM125, NSD2, TNFRSF1B, TXNIP, APLN, GPR137, NDRG1, SMAP2, LYRM2, GZMB, DHRS7, WNT5B, UBXN8, ZPR1, IL10RA, MYL3, HOXD11, GPR161, EEF1E1, AP2S1, DGKG, CXCL9, LURAP1, LARS2, PLCD1, NCAPG2, OLFM1, TMA16, OCIAD2, FASTKD4, NDST1, MRPS15, SOCS7, USF1, SERPINB9, LMF1, SPOCK2, MTCH1, NECTIN2, RGS10, DSP, BCL2, HEXA, MAP9, FAM110B, ASB13, RECQL, ABRAXAS2, CENPA, NUB1, NEDD4, VPS4B, CRYBB3, ERP27, CBX5, S1PR4, GABBR1, IFT88, PRIM1, TBC1D20, PACS2, CYTIP, LAMA1, CUL4B, YWHAQ, ATF3, PRKX, PDE1A, SPAG6, TMEM50A, RRBP1, CBFA2T3, DRAM2, GNB5, RAB3B, IBTK, CLCF1, SASH1, MON1B, ITGB1, GIN1, REG4, ITGA1, PISD, PKN3, SLC25A14, FGL2, TSPAN5, PIM3, CD200, ICAM5, KANK2, RTL6, CLTA, NCEH1, COL17A1, MBTPS2, NFE2L3, NT5DC1, ZNF548, GNPTG, LMCD1, HTATIP2, PARP1, SCN9A, BHMT, SNX29, ENTPD7, GPBP1L1, MRPL2, PSMD12, ANKS3, JAK3, NKG7, PLK2, EIF4G2, SF1, COXFA4, PRMT2IP, HLA-DMA, MAN1A1, NT5C3A, HDAC3, ACTR3, CHD1, LPP, SERINC3, CYP2D6, DHRS7B, PITPNC1, CD3G, RNF181, CIT, SFMBT1, PTPN2, NUDT19, AK8, CISH, DHRS11, CTLA4, TNMD, LTBP1, ZNF629, PIGZ, GEMIN6, RPL27, PACS1, MLLT3, CDCA5, ACP2, TCAF2, ANXA7, CDK7, TP53INP2, COPS3, TOR4A, ELOA, AQP9, AFF3, VEGFC, EIF1, CERS4, FRS3, PLCE1, RAB24, TCF3, NR4A1, CIAO2A, MTERF3, FBLN5, PHKB, SLC22A7, DDC, DAP, HCK, CSTF2, SPN, ARAP2, CD320, RTTN, CDK1, GABARAPL1, WDR45, SEMA4F, ZNF260, SCAND1, CPNE1, GPATCH2, ABT1, TOR1AIP1, SERPINI1, MYO7A, KPNA4, SMDT1, TBC1D1, KLHL20, LPIN1, ANKS1A, TRAPPC13, ELP3, AFAP1, RASL11B, RNF169, HPDL, BHLHE41, ZNF383, SDCBP2, TMEM119, POLD1, DPY30

Column: cir-22-0040_supplementary_tables_s1-s7_suppst1-7.xlsx-Supplementary_Table_S3-Unnamed_191
Caption: Click here for additional data file
Genes (461): TAS1R1, CRY1, TRPC4, AMPD3, PRC1, KLHL24, UBE2E3, HBS1L, CSNK2B, PPP1R21, SLC9A1, ATXN1, ADCY10, ZCCHC18, TYROBP, PACS1, SH3BP1, H2BC3, SLC25A15, ANKRD22, B9D1, OAS3, CRLF3, CBL, TMEM9B, TSPAN14, FXR1, ARHGEF40, MDH1B, PRELID3A, PGAM1, AFDN, IFITM10, LAMP2, HMHB1, COL6A1, GJD2, TLR1, MLX, TPST2, GREM2, PSPC1, CHRNG, ASCL2, ECPAS, MAD2L1, LRRK1, CD160, CLEC16A, CBFB, CCDC85C, NTHL1, LYSET, RASGRP1, C9orf152, SATB1, STMN1, DYNC2I2, RAC3, CNOT8, CLEC2D, ARHGEF3, USP37, PPP1R10, WASF2, CDCA4, TTC13, CLIC1, SHQ1, GHRL, ECH1, MRNIP, NSL1, H1-5, CHRAC1, CCDC77, TAF4B, PIGK, POU6F1, ZNF654, UBL5, EZH2, MICALL1, TENT5C, NUP62CL, MDC1, H3C7, CTXN2, TMED3, NXT2, MYL6B, ZNRF4, KCNA3, RDH16, QPCT, KSR1, EIF3C, HOXC6, CPSF2, SEC23A, ARSA, MCMBP, MAN1A1, CDKN2D, TBC1D4, FBXO46, BTBD3, SGCG, SMCO4, CDK2AP2, RPGRIP1, IL18RAP, PFN2, WDR77, RHOA, ARL14EP, HNRNPAB, TUBA1B, SNU13, RBL1, FDX1, PTH2R, TMEM266, HSD3B7, EMC10, PIK3C2A, TRAPPC1, PRKD3, IDH3G, GABBR1, MAFG, WDR36, LXN, RPL23, SPG11, NRP1, DNAAF8, WDR43, ATP5MG, SSTR2, POU3F2, KLF17, NMI, CYCS, PCNA, TIMP1, ABTB2, GMPS, RAB5C, SERPINB9, NUP205, GLS2, BCL11A, EMC4, CMTM2, CUTC, CDC45, ST8SIA1, PPP2R3C, AK2, NFE2, RHOH, TRPM6, MEN1, DNAJC10, E2F3, ATPAF2, SPIB, RNF150, FAM241B, EVI5, KDSR, GOLIM4, SEMA6C, CINP, TMED8, LY75, KDM1B, NUCB1, AXIN1, PDCD5, SGK1, GNGT1, TMUB2, AAK1, CDC42EP3, GPR155, HERPUD2, FOS, RNF213, MOAP1, PAMR1, ELF3, CAMTA1, ZMYM2, PLBD1, IFT88, IL4R, HBEGF, OR51B4, NBL1, CP, FLT3, NAA30, LDOC1, ARRB1, TRAFD1, NCKIPSD, LPXN, ZBTB20, PHF13, YJU2, LST1, TUBB2A, C8G, CXXC5, LRP2BP, MEF2D, TOE1, ARMCX2, GLIPR2, SCD, FGD4, LRRC42, PI4K2A, REM1, CRTAM, TMEM70, RLF, GPR3, PEG3, DTX1, RAP1B, B4GALT4, HOPX, CHIA, ANKRD13D, PKD2L1, ACTN1, SLC30A3, MSH3, RHBDD2, SAT1, CFAP96, GPI, RBBP7, TAF1L, POLD2, RB1, UPK3A, ALDOA, LYPD6B, MAPK6, PIGS, BCL6, CD2, SLC12A3, DAND5, FAT1, MICAL2, SNRNP40, IQCH, MTUS1, ODC1, KIF21B, GUCY1B1, BAG6, P3H1, CHD7, IRF9, H1-6, CABIN1, KLHDC2, TAB3, TMX3, VPS18, RPL27A, UGCG, ZNF467, MCMDC2, SURF4, VEGFD, HSDL2, CFB, SMC4, NET1, FZD5, GON4L, FGF3, GIMAP4, STK16, IL2RB, MYBBP1A, GZMK, FAM81A, DICER1, ARHGEF18, XYLT2, EXOC6, GPR171, ETFB, TM9SF1, SNRNP27, HP1BP3, CHST7, MPL, IHH, HMOX2, BUB1B, TMX4, SNX7, COL4A1, ITGB1BP1, CSF2, SANBR, SDC1, FAM133B, RASL11B, LILRA5, ARAP2, INTS2, LIMS1, ZNF35, DPH5, PAK2, NARS1, LMX1B, SERPINB1, TECPR1, SGTA, MPPE1, UPP2, RABEP2, RTN4RL2, FAM110C, IGFBP4, IRGM, DNAJB1, PIP4K2A, DEF8, MSL1, CENPC, SYT12, IFIT1, RABGGTB, SLC19A1, FAM169A, MKNK1, YDJC, MCOLN2, CDC34, NOP56, WAS, CTDSP2, HOXB8, CBX1, CANT1, HSD17B10, KLF1, UBA7, CSF3R, ADGRA1, SMURF2, TMC7, CD302, PTOV1, YARS1, HS1BP3, DGKD, DGLUCY, BRCA2, MRPL42, KICS2, TMEM267, SRP68, SCAF4, ASS1, PLCB4, RBMS1, EXO1, CDC42SE1, C3orf38, MRPL49, RPA1, CA5B, USP40, SLC16A7, HOXD13, SFPQ, STX6, CYTH4, H4C1, PRKAR1B, CHST5, TOM1, PLK4, AKR1C4, CAT, AP3M2, STAP1, NDUFS6, RPL36A, CAPG, MTURN, GPX3, ST14, PTGR3, REV1, KLF12, ARHGEF2, SLC52A1, ITGB3, BSG, PPA1, TRMO, MAP3K1, HIVEP2, SCARB1, ZDHHC20, LYPD1, PILRA, REPIN1, PELI1, PANK1, MRPL41, MYOF, MT1E, CA1, FBXO28, ENDOD1, IRF7, RACK1, AVPR2, AGO3, RRP1B, CROT, DPM2, TMEM74, CENPM, STOML2, GATD1, PSMB8, LGALS3, SPRED1, PCP4, COL9A2, F8, MAGED1, CASP9, FBXO4, TRIM36, INTS9, HLA-A, DNAJC1, TASOR, RFXAP, SLC3A2, EFNB3, DUT, WEE2, RAD23B

Column: cir-22-0040_supplementary_tables_s1-s7_suppst1-7.xlsx-Supplementary_Table_S3-Unnamed_192
Caption: Click here for additional data file
Genes (454): ARFRP1, RNF216, TNFRSF1A, MED31, TOB2, NUP210, SYCE2, BUB1, NNT, TRIM25, ESYT1, GPRASP1, DCTN5, MCTP2, FYTTD1, YWHAB, C19orf67, SDAD1, SLC6A1, GDPD3, CAB39, NUDT1, REXO2, HEXA, NTSR1, RAB3IP, IREB2, GPCPD1, SLC7A11, ATP6V1F, TMEM61, MRPS30, PJA1, ADSL, TNFRSF4, CCDC18, RCSD1, GNAI1, RGL2, TDP2, CASC3, ADGRG3, TSNAX, LAPTM5, NUDT19, MVK, FKBP7, CCNO, CLDND1, HIBADH, GSTM3, SH3BP5, NFKBIZ, AMPH, SUSD1, PIK3C2A, DHRS7, IRAG2, DNAJB2, ZNF521, GDF3, HDAC7, GABRD, SEC23A, CD14, AQP9, EXT2, PPTC7, DECR1, CAMKK1, PARP12, CHCHD3, DTL, CCK, SLCO4A1, PXN, XIAP, ASPA, ZYG11A, MCEMP1, GRINA, PPP1R15B, RGS16, LMBRD1, BTK, RBM47, CTNND1, ATP5F1E, CHMP1A, DOCK10, SRSF10, TNFRSF11A, CINP, RSPO2, CSRP1, NUBP1, MT4, TSSK2, CLP1, ORC1, GLIPR1L2, OSBPL2, DLGAP5, RBMX, PIK3C3, USE1, CCNA2, PAK4, AFF3, ZHX2, EIF2B4, ARID3B, DIABLO, TIA1, FOXP1, PGM2L1, H1-3, MRPL24, PRL, MTO1, SPRY2, MCRIP2, GIMAP6, PLIN3, CALM3, SMAP1, PLD2, MRPL20, NUP37, POMP, ETFA, PDLIM4, TRIM14, TTC36, EDC3, DHX58, PLPP2, GTF3C5, CCT8L2, MPND, TLR7, RNF26, USP9Y, APRT, PDZD7, ITPKC, BAMBI, ICE1, FAM167A, JAG2, MIEF2, KLHL32, SEC62, NFKBIB, ALS2, MTFR1, RANBP1, RAP1A, PLVAP, FBXO4, ARHGEF10, TCL1A, RFC5, HR, ALKBH5, UST, NAP1L1, COX17, CHAF1B, C6orf120, CAPN3, TMEM41B, HMGB2, TOPBP1, MYO1D, RIGI, MED19, CEP128, PCDHB11, CDR2, IRGQ, PTCH1, TUBGCP5, USP25, USP21, TAC1, CSF1, VASP, CAV1, PSMA2, IFT25, NAA30, SNRNP40, NDUFB9, KNSTRN, ZBTB20, DUSP2, ENPP4, CKLF, ETS1, MREG, HBB, ST6GALNAC1, APPBP2, PRKRIP1, SPRED2, ERO1B, NDUFV3, TECPR2, SLC26A11, IMPA2, TRAPPC14, TAS2R50, TNFRSF9, PSPN, DSC2, PDCD5, GPR39, ABCA7, SNX30, TIMM23, CDCA5, UFD1, WDR37, CD99L2, DTX3L, GABRA3, ITGB1, ZNF646, ZNF207, SLC4A11, TNNT2, KIFAP3, DICER1, ROBO3, GK, RIPPLY3, OARD1, FSTL1, RHOA, ABCC1, ERGIC2, FER, UGT2B10, FYB1, ABI3, OPA3, C10orf88, PCP2, LYAR, PRMT8, KLF4, NOTCH2, PTCH2, FKBP14, RFPL1, KAZN, RORA, IL6ST, MAS1, NINJ1, PREPL, PRKCQ, BLVRA, HLA-DMB, BAG6, IGF1R, CBFA2T3, RPL22, TNKS, LZIC, DLGAP4, INPP5B, NVL, CORO1B, RBM7, AKR7A3, MCM2, SSX2IP, SGPL1, DGCR2, FSAF1, AIFM2, PDE4A, ZMYM1, C8G, PASK, MTHFD2, CDK2, ETV6, NDC1, BCAP29, SLC13A1, LRRC8C, PDZK1, SEC23IP, FXN, TBR1, FGF9, S100PBP, TMBIM6, YTHDF2, ZFPM1, CCR1, ZNF133, MCM5, BCL2L2, LIG1, DPYSL4, CCL5, S100A4, BCL6, CERS4, SLC49A4, COMT, LRRC8D, SESN3, SEMA5A, LOXL4, ARMCX2, PPM1B, ACAT1, CD4, GUCA2B, TIMM17A, KLF7, CRAMP1, NR4A1, PIK3IP1, GGPS1, LHFPL5, TIGAR, CA5B, LAG3, JAK3, IL7R, PPIL4, PIGV, SNRPE, UNC119B, RORB, RCOR1, HLA-DRA, CACNB2, LRRC46, TOP2A, SH3GL3, CERK, TNPO2, WFS1, ATP5ME, ICA1L, CHEK1, FLCN, HBG2, CYP51A1, P4HA1, VWA1, UXT, ZBTB22, CCKBR, TBL1X, FBXW7, GGT6, PUM1, CHN2, C1QB, HAUS3, RANBP10, VEZF1, CKS1B, PRAF2, ZNF292, AIFM1, HES1, UBXN11, FAM76B, BIRC3, CACNA1D, ARHGAP31, LUM, UGDH, ADAM8, TYK2, CFI, CEP170, SERPINB9, NDNF, SPOPL, DPYD, CKS2, PML, EFHC2, NMU, DEPDC1, POLR2E, TIRAP, CDK18, MUC15, RAB32, FBXL8, RAD23B, SELENOH, PPARD, MS4A6A, CDON, BCL9, SNAP47, SUPT3H, RFTN1, COX10, LTA, DDIT4, NR2C2AP, PIK3CD, POLR3GL, ABCG1, CHMP1B, RPS27, DNAAF19, PHGDH, PRKAG2, RBL1, GMPS, TNIP1, TADA1, NODAL, CACNA2D3, PRDX2, ANGPT2, TMEM131L, SLC7A6, BRCA1, SLC1A1, HTRA2, CARS1, HAX1, ATP10D, EIF1, FRG1, TMEM115, YPEL4, ZNF764, WNK1, HERC1, KLRC4, POGZ, PFDN5, COQ2, ZDHHC2, BAD, IFI27L2, AREL1, GM2A

Column: cir-22-0040_supplementary_tables_s1-s7_suppst1-7.xlsx-Supplementary_Table_S3-Unnamed_193
Caption: Click here for additional data file
Genes (459): TP53BP2, TBPL1, MUC1, SUZ12, PRDM2, FRMD4B, METTL4, GPD2, DHRS7B, SIRPG, ADNP, RHOG, SPTBN2, CAPN2, STIM2, BLVRB, CLK2, MTSS1, SPINK1, AZI2, LAG3, HBB, LUM, DYNLL2, CENATAC, MMRN2, DCAF13, FOLR2, SLC22A15, MAZ, ZFAND2B, EEF1D, ZNF385A, ZPBP2, ATP5ME, CALHM5, IFFO1, EPS15, TRAF5, CREB3, NOTCH4, GNG2, FAS, NAP1L2, MOB4, LMCD1, CXCL8, MYOM2, UBXN1, CD82, ZNF365, CALHM6, ADAM12, NDUFB3, LRWD1, DCTN2, UCP1, CTR9, RASSF7, SKIC8, METAP2, CHD5, RSRP1, ZYG11B, NFKBIE, PTGDR, IRF3, HMGCR, CASP12, ERN1, FBLIM1, IPO4, GPR183, SSR3, CCDC91, XPOT, MRPS11, NDUFB10, CECR2, BCAR3, LCLAT1, GPR137B, CHUK, PCSK1N, MYO1F, MAN2C1, FAM222B, SPI1, ARFIP1, HCAR3, SLC17A9, IRAK2, SELENOW, ARL2BP, INTS12, RAB30, ROM1, AVP, SMYD5, MBD3, PPBP, FOXN1, RPN1, ESR1, TEX261, BLOC1S2, GPR157, RNF34, FRAT1, PLEKHB2, FARP1, CBX5, SH2D2A, CWC22, RPL9, TPBG, PAGE1, STAT4, DUSP4, RMI2, TMEM70, TMEM131, DHX30, PDE4DIP, GBP7, INPP1, POLE, CDKN1B, GINS2, NATD1, MRE11, BUB1, ANXA1, CLU, SPTLC2, VAX2, NUDCD2, PXK, CANT1, LRIG1, DEPDC1B, IL18R1, USP34, GMPR, BUB1B, SLC16A6, NCF4, ARHGEF1, ARFIP2, PAQR7, ENPP4, UTF1, NR4A2, BCL9L, UTP25, KIF2A, DLG3, SCN2B, PITHD1, FOXP1, HM13, ASS1, CD69, EIF2AK2, USP51, METTL17, DDIT4, CEP68, MGAT1, CACNA1S, NRSN1, MGST2, JMJD6, SIRAL2, CHPF, TMEM132E, GRAMD1B, SNTB2, GNE, FAM241A, PTGFRN, ICOSLG, DESI1, POTED, KLF4, CFAP97, SFMBT2, TLE3, ARHGAP11A, SIN3B, RHOF, PIDD1, ZNF329, SEC61A1, IRGM, JTB, BCL6, DNAJC4, CYB5R4, KRT7, KGD4, PRKCB, TMEM45A, FAM78B, NFIL3, RBM8A, PPP3CC, STYX, NUMA1, HSPB9, TUBA1A, TFEC, ABR, PLOD1, CASP8, ST3GAL1, UBXN4, PHLPP1, ESM1, AP3S2, RFLNB, PPIL4, TUSC1, GPR65, NR4A3, CPLX2, ESPL1, KLF7, TMEM71, ISG15, HENMT1, ALDH1A3, C1D, ARHGAP45, NFATC3, GCM2, CD52, KCNK13, EIF3B, TSPO, MIS18BP1, MOS, BIRC3, GTF2F1, CDS2, ZNF600, FAM135A, RASGRP2, NOP58, KDM2B, HEMK1, MAPRE2, GBP2, CD33, PRKCD, NYX, FANCG, MREG, STOM, RELL1, AHI1, B3GALT4, ZNF276, METAP1D, L3HYPDH, RRM1, CLEC1A, CD47, CD40, IDO2, IL1A, SLC27A1, TNKS, SPTLC1, CRHR2, PANK1, RCL1, GRK3, FOXO4, ARID3A, MYC, NEDD8, SCNM1, RRP15, OST4, INSM2, MYL4, RAB3IL1, SIRT1, GPSM2, PSMG2, PHF23, COL18A1, DHFR, SLC25A10, ALG2, DGKE, ELMO1, RAB33B, ADORA3, CETN2, PALS1, CPE, SCPEP1, DNAJB9, PLAT, ROGDI, ENOX2, TSEN34, LACTB2, PIK3R3, ITPK1, DDX19A, FASLG, GADD45A, PRXL2A, CCNG2, TMF1, TNP2, NCAPD3, TNFAIP3, PRDM4, SNRPC, MTMR11, S100A10, SLC25A15, ELP3, PPP4C, PIK3CG, MYO7B, CYC1, NDRG1, PHLDA1, BCL2L11, BAD, MRPL22, POLR1B, CDK20, PPFIA1, DCAF8, CHRNA5, COL12A1, RRP12, SHMT2, PGLYRP1, IPO7, PAPOLA, DNAJA2, DNAJB1, GGH, DNAJB4, TESPA1, GRAP, ATP7B, COTL1, CTPS1, RASGRF2, KIAA2013, SOWAHC, TRIM59, CCNJ, DNTT, ZNF579, AP2S1, FCGR1A, INTS7, SUCLG2, SLC4A11, DNAJB2, APOL2, FBXL14, CCR5, UBE2N, CDC42EP5, CDCA3, BATF, SUMF2, TDRKH, PHF21A, SUPT3H, MRPL46, TUFT1, CYBC1, VDAC1, LRRTM2, TMEM91, BMAL1, BTAF1, EYA2, COIL, TRAPPC5, ERO1B, QPRT, IFRD2, NUF2, TBC1D16, HACD2, MOCS1, PRPF38A, FEN1, DPPA5, DGCR8, NAP1L1, IFIT2, MOB2, THRA, DGLUCY, PNRC1, AKR1C3, EWSR1, MAP3K8, IL27RA, NUMB, CERK, BST2, ARMC8, SPARC, VDAC3, PIK3AP1, MILR1, DDOST, SYNGR1, MCOLN2, RAD23B, SORL1, KCNQ4, EIF3L, FLAD1, ZNF445, MFGE8, PRXL2C, CLASP2, MKI67, OR4E2, FOXO3, GRK1, PSME1, METTL1, ARHGAP21, TMEM205, ACTB, SDHA, TACSTD2, PLCL1, HRAS, APCDD1, DMTF1, CKAP2, EXO1, USP38, PCOLCE, CAMKK1, MCM10, TYROBP, CDV3, DTX2, NPL, ARHGAP9, AHNAK

Column: cir-22-0040_supplementary_tables_s1-s7_suppst1-7.xlsx-Supplementary_Table_S3-Unnamed_194
Caption: Click here for additional data file
Genes (458): HELB, UQCR11, GYG1, RAB5C, KDM4C, AP1G1, ITPR1, CKAP2, THY1, LIMD1, CD9, ISCU, EPCAM, PSMA6, SSB, SNUPN, KCTD7, GPX8, NDC80, GRIN3B, RRP9, ABHD5, SYT3, SERPINI1, GZMK, RBL1, ACVRL1, FOCAD, MTHFD1, CBR1, CALML5, NANS, SLC35A1, HEMK1, BCL2L2, ETNPPL, OXSR1, PTPN6, CD36, LSM6, TRAPPC12, CXXC5, PF4, NPFFR1, ACOT9, GGACT, SLC25A37, ZFPL1, EIF3H, RRBP1, SULF2, TMEM266, EDEM2, EHD1, ATP9A, ATP5PO, C8orf33, ANTXR2, DHRS1, NF2, TPD52, NT5C3A, SOX15, DPH5, MGST3, C2orf68, SMIM14, CALU, JAG1, CYTL1, TMEM121, CPLX4, SNF8, RPL36, MAST2, C1orf122, ALG10B, MGA, DVL1, ACAD9, RFLNB, S100A6, HEXD, NDST2, ADAD1, DNAJB6, RTN1, C1orf159, ZNF169, CD3G, ARL4C, NCAPD2, COX6A1, SERINC5, RAB27A, SERBP1, ITGB5, RGS10, PDCD1LG2, MLLT1, SSBP2, TAL1, CKS1B, BRD4, UBA2, BEND3, VARS1, ATXN7L1, PLAUR, IQGAP3, RFC3, PARD3B, AADAT, SLC4A8, ZBTB20, DNMBP, ADGRA3, IQGAP2, PLSCR1, SH2D4B, CORO7, MTMR10, RNF214, BCDIN3D, CWF19L1, BRAF, CNDP2, CTU2, DPEP3, TWSG1, MFSD2A, CDKN2C, KANK1, CD5, CCDC86, EGR1, ITPR2, FLVCR2, ARHGAP20, ZC3H12D, E4F1, TSPAN5, CHMP3, CMC2, LONP2, SLCO1B3, SIVA1, TMEM97, MTMR11, OBSCN, CALR, SENP3, TMEM201, SLC16A5, ACADL, TECR, NDUFB4, FAM53B, HBE1, NXF1, CD96, CCR9, CACNA1C, ADIPOQ, FHIT, MCTP2, RYR3, ZBTB16, CLCN7, RNF126, MAT2A, SHF, NALF2, PTGES, RTN4, EVL, SPART, NEFL, RFWD3, STAT2, PDCD1, SRSF8, CD74, EN2, SCEL, PTPRE, MSLN, CCDC158, BMP4, CDH3, RAB8B, ERMP1, HNRNPH3, S100A4, MEOX2, SLC39A10, CKS2, ABCF2, EBP, ALOX5AP, SERP1, CRIP2, POLR2F, TFDP1, RFK, NAA40, DHRS7, SDSL, SYNE3, BLVRB, FCER1G, H1-2, AMER1, ING2, H2AC15, METTL5, SLC35D2, AR, FAM8A1, D2HGDH, MACROH2A1, TP53INP2, GOLT1A, RACGAP1, SERPINB8, CLTC, METTL4, HERPUD2, CD163, SLC18A3, ATP13A1, FCER2, HOXA4, BCL9, CMTR1, PTBP2, F2R, MDH2, ETV5, MS4A8, LYPD6B, MIPEP, CD207, MFNG, SUSD1, PRKD1, CD160, LMF1, ARL6IP5, PIK3CA, CASP3, KIAA0319L, APBB3, AXIN2, PEX12, SKAP2, MED30, HSF2, CEP164, MRPS15, IFFO1, UMPS, DSCC1, ZDHHC5, TTC3, PAN2, SOSTDC1, PANK3, FCGRT, HOXD8, TMEM186, OAZ2, RPL9, TAS2R4, CYP1A1, PFKP, SEMA3F, S1PR2, ANXA1, STK11IP, MAF, DLL3, TMEM143, EXOC3, MARCKS, IL5RA, TXNDC16, RFNG, AKAP13, TEX10, SMC6, GLP1R, UIMC1, MRPL11, PLCB2, COL15A1, RHO, APOA2, ZNF706, HSD17B12, EIF2B4, NEUROG3, CHEK2, PCYOX1, STIM2, TTK, CCL26, IFT122, SERPINB7, IBTK, PARP3, FKBP14, AARS1, RIPK2, FASLG, IFIT1, SSPN, C3, SIL1, KIF21B, UBOX5, FYN, FNDC5, CHLSN, RPP25L, FGGY, MCOLN2, IL20, MLX, FLI1, ACVR1, HMCES, FBXW10, ARL6, POC1B, LEPROT, EML5, ITGAL, RPL7, PSEN2, PIK3R1, TMEM53, COPRS, CYTH3, TMEM138, FOXP1, ABCB6, SFXN5, NMB, PSMD14, G6PD, RPL23A, GLA, ID2, SYT2, PACSIN1, UBE2T, FAM20C, RAB9A, SUSD3, TEX9, SNORC, BPNT1, RHOT1, MRPS18A, ENC1, GALNT1, LUC7L2, PPP1CA, DACT2, VPS35L, INO80B, MED31, VRK1, DROSHA, HSD11B1, TIMP1, SLC4A1AP, IL5, PRELID3B, PCID2, IRF2, MTHFD1L, DOK2, PIGB, KCTD17, RMND5A, GABPB1, ATP5PF, MROH6, NR4A2, NFYB, PEX14, NUFIP2, KATNB1, S1PR4, NSMCE1, SIRAL2, GALNT14, ZNF831, UBL5, SLC9A9, TPK1, TNNI3K, HLA-DOB, SLC12A7, CLDN18, BRI3, SART1, POM121L2, INAFM1, OS9, GRID1, CXCR4, GSR, LRRC41, IER2, NSDHL, POPDC2, COQ7, CCNYL1, ASF1A, SMYD3, FRRS1, NAA38, LIN9, CXCL13, ZFAND5, SETBP1, PRKCB, TRAIP, POLB, STIL, CHRNB1, GALNT10, SYT13, DMRT1, PIM2, BUB1B, FBXO21, CYP4F3, TMEM117, CDKN1B, CYP51A1, ATP5F1E, WIF1, CCNL2, EGR3, SLAMF1, TRAF4, CREB3L2, ANXA4, LCE2B, RAD51AP1, CHST10, HOMER3, HEXA, GDNF

Column: cir-22-0040_supplementary_tables_s1-s7_suppst1-7.xlsx-Supplementary_Table_S3-Unnamed_195
Caption: Click here for additional data file
Genes (459): SERPING1, MLST8, PRKACA, WDR97, SPTBN1, MRPS18C, DUS1L, ZNF292, PSAT1, RPL34, CENPE, IL6R, N4BP1, PML, FLT1, PRR13, MRPS33, OASL, COL10A1, ATF6, CXCL11, INHA, THAP4, WDR75, CACUL1, RPP21, AGTPBP1, PBX3, BTF3, GSTA4, ANXA4, DDC, ANXA2, RNF39, DNAJB9, NDUFAF1, TM2D3, NLRP3, HERC2, SNN, TENT4A, GNGT1, NR2E1, PLXNA3, DDX3Y, TICRR, RBL1, ETV3, SLX4, TBC1D2, ITPKB, SUV39H1, SIL1, MICU1, ORC4, RRM2, CYRIA, ABCA2, NTS, TMEM141, MYO9A, RNF220, PER3, SAPCD1, MAPK7, CD80, ARID3B, PAQR3, OSBPL5, EEFSEC, S100A10, SPC24, RAI14, ULK1, ERCC6L, G0S2, NMU, PLAGL1, SLC6A8, EXOC8, CRIP2, SCMH1, ARHGAP31, PLEKHA6, ADARB1, RBMS1, ETS2, MPPE1, MATN4, PLA2G7, DCAF10, TBL1X, EIF1AX, BSG, ANKRD37, ETV7, PTCD3, PHLDB2, PPM1N, MATK, LY86, SIN3A, SLC12A2, EEIG1, HTRA1, PRIMPOL, MIF, BOLA3, LYSMD2, ARFRP1, SEMA4D, NR1D2, CCN2, PRPSAP2, ATF7, SMCR8, RAB20, ITPK1, PPP1R17, C14orf39, WBP2, WDR83, VMA22, CSTF1, CHAF1B, SLC4A11, HAS2, FBXL3, DHCR7, NCAPH, RRAS, POGLUT1, ATP1B3, TFRC, TEX10, PPBP, TEX22, MFN1, CD40LG, HEPACAM2, SLC6A4, ATRNL1, ALOX15B, IRAK1BP1, NKIRAS1, ITFG1, HK2, EIF2D, MORN5, MCM3AP, PLXNC1, CALML5, GALNTL5, UBL7, NCK2, ZC3HAV1, ARL4D, ACE2, ZNF641, HSD17B8, GTF2H4, SLC6A6, MIS18BP1, SLC27A6, IL10RA, STMN3, RALY, LZTFL1, GNA15, SUSD3, LANCL1, RECQL, FTMT, FOXK2, MRGPRX4, STAMBP, GFPT2, MFGE8, IP6K1, TSPO, FSCN1, VGLL1, NOP56, RASSF3, CRELD2, ISCA1, DHTKD1, INO80C, PEX2, LDLRAD4, MED12L, VPS26A, PGK1, ASCL3, ARID4A, AURKB, MYBL2, CDT1, PTPRS, AIDA, MPC2, SLAIN2, TUBG1, PRADC1, SERPINB9, CCT5, OLIG2, NKG7, AKAP7, AKT1S1, MIX23, DSN1, PTDSS2, UBE2R2, CASP4, ENTR1, LCA5, CLU, OR10C1, SLC35F1, SOD1, KIF24, DYNLT1, PAFAH1B2, LCMT1, SPIDR, CDC45, ADCY6, MAD2L1, KCTD12, DAPP1, TULP2, SLC10A1, CARS2, CYP26B1, DNAH17, CEP152, MBD3, TEAD4, INCENP, IFT81, H6PD, C18orf54, GGH, MAN1A1, DPP8, PRKCH, COX15, ZGLP1, KLRK1, NDNF, GLI2, USP20, FOXL2, FCGR2B, OSGIN1, ELF4, SRRD, FAM110D, YTHDF3, NIF3L1, CPOX, SPATA13, CUL3, CDKN2B, GGT1, NUP160, ZFR, DGCR6, SDHAF1, CMTR1, CNN3, OSMR, CHKA, DGLUCY, POLR3K, POLG2, TERF2, STK40, RUNX3, FABP5, FRMD5, FIGNL1, GABPB2, GSPT2, GALNT9, CROT, IFNAR2, CCNG1, FAM117A, ZC4H2, CD68, POU2F1, PLPP4, CENPK, UBE2G2, RAPH1, RPGR, CTTN, KIFBP, MYL9, TNFRSF21, ZFP36L2, PDHB, CLEC12B, RELCH, C3orf70, ZFP62, SCTR, STARD4, SOX4, VAV1, PSMA2, C9, EIF2B1, TRIO, RPN1, PROM1, DLAT, CCR7, MIGA1, RIGI, YIPF3, GDPD5, BIRC5, METTL25, AGO3, SESN3, PKIB, PLXNA4, SPECC1, CMC1, SYNPO, GCA, TRAF5, FAM117B, ABCC1, VGLL3, NR3C1, GLIPR1, FRZB, RANBP1, UBXN2A, UBR5, BATF2, GMNN, RIF1, XDH, DDX47, TRAFD1, ADPGK, CD74, IFT56, STAT4, TNFSF8, ARAP3, PLEKHG2, SMAP2, CMTR2, SRPRB, TNFRSF17, PLEKHM3, PSMG2, GABRA6, PCNX1, VTI1A, NPC1L1, ARL13B, DCAF8, SDC4, PRKCD, PEAR1, SAFB2, SNRK, NOC4L, TNFAIP1, FLT3, KLHL42, PCSK2, CA2, RNF130, MACROH2A1, HYAL3, SYT9, SRL, CST7, UBE2L6, SMARCA2, SFXN2, GALNT2, CIB3, ICOSLG, CYP51A1, LIPI, PRDM1, ATP5F1D, RABAC1, MRPL45, TTC27, CAPNS1, DPY19L1, PYCARD, GLIPR2, DNAJA4, DNASE1L1, HNRNPUL2, QTRT1, SPRR2A, CLCN2, SOWAHC, ZBTB1, HPS4, SELPLG, LMTK1, MORC1, TMEM187, ASGR1, CD79A, GPX3, DSTN, PRRC1, ROGDI, CTSC, IFT80, ACY1, MRPL13, ITGA4, LHPP, SDAD1, TXK, TRMT6, TMX2, STAT1, USP14, MIEN1, COX6C, HMGA1, MNDA, XCL1, TTC5, KLHL7, APLF, EIF2B3, FCHSD2, CD22, SIGLEC16, ALG5, EIF4E, CX3CL1, MED29, ACTRT1, RINT1, MIDEAS, ZYX, TMEM52B, ELMOD2, BTK, SNX9, RPL22L1

Column: cir-22-0040_supplementary_tables_s1-s7_suppst1-7.xlsx-Supplementary_Table_S3-Unnamed_196
Caption: Click here for additional data file
Genes (457): CHD3, ATP5MK, SP6, KCMF1, BRAP, CARNS1, DYM, USP12, COL4A3, NOP53, ICA1L, USO1, VPS35, UCK1, PPP1R3C, RETN, RABL3, CARHSP1, CKLF, MESP1, PCNA, CLINT1, NUP35, GABRR2, RAB2B, SLC2A1, TEX22, GUSB, CLEC2B, TNFRSF21, CTSW, BATF, SRP14, POMGNT1, CDH8, LAMB2, IMPA2, RTP4, LNPEP, ATF6, SMC4, PRX, TMEM109, RGS3, MAML1, LIN7B, SPINK8, DAO, POLG2, DBF4, FCGR1A, HLA-DOA, MTF1, STK10, SLC9B1, CNTFR, KIF5B, COX7A2L, PHLDA1, PCBP4, FAH, ACOX3, CASK, LYL1, FAM13B, ALPL, EIF1AX, TESC, CHRM5, KIAA0319L, MANBA, FRMD8, POLR1F, KRT32, C1GALT1, LMAN2, FBLN2, PLPP3, ITGA5, IL1B, CLIC4, PNISR, CTSS, FKBP5, CTNNA1, SELENOH, NUSAP1, ZBTB10, BABAM1, TIPIN, SCCPDH, PINX1, AGRN, BBS9, NLK, PPM1H, TNS4, GNPTAB, XPO7, MTA1, PDHA1, MIS18A, MACROH2A1, RPL41, CHST15, ADSS2, TRAF1, TDRD7, DYRK3, NFATC1, LIG1, FOXO1, PTMS, ATAD2B, GPNMB, RNF157, NCOA1, MTSS1, BTK, ABTB3, BAIAP2, PRNP, MROH2B, BZW2, SLC39A4, PHF23, SRSF11, COX18, CYP2D6, SP4, SOCS1, EEA1, APIP, ZNF282, IFNG, FBN1, MED17, STAB1, MSRA, CAD, PGM3, CDKN1C, SARDH, MAP2K6, SFT2D1, HSPA6, SLC39A10, ASAH2, SH2D5, ITGA4, SUOX, IL17A, POU5F1, MORF4L2, KDELR1, RBM47, IFT46, POLR2A, ZFP36, PTPRA, RNF121, CHTF18, HSPA9, PURA, FXN, SRRM1, DCAF4, PARP1, WDR24, SNIP1, MFHAS1, CKS1B, DYNC1LI2, PIGF, INPP5B, GNG10, ZBTB17, MYCBP2, CASP1, HSPA1A, COX7A2, ATP8B4, NSMCE1, RRP15, MED15, MOCOS, PON2, PLEKHH2, MTURN, TLR4, FLI1, RNF141, RHOBTB1, LCTL, NAB2, PTPN12, SLC38A10, MED12, SBSN, IL2RB, MELK, IMP4, ATF5, IL32, SMPD4, CCND2, MAN2A1, RASAL3, HK1, NCALD, PPP1R7, SLAMF9, CDC14B, TBC1D14, AARS2, ACER3, PRAMEF25, IGF1R, UBL5, MYH1, NUDCD2, ATP5PF, ANKIB1, SEPHS1, MYC, GPSM3, LIPJ, STARD3NL, EPHX1, SNX1, VOPP1, SUGP2, PTPRJ, WDR77, KRT36, SSR1, NCBP2, ZNF593, LRRC20, MRPL1, IFT27, SRGAP2, SMC2, SMARCA4, SRSF6, SPP1, HCFC1R1, POLE, IRF8, MRPL45, RAE1, ACTR8, UBXN8, UXS1, TNS1, IRAG1, MFAP4, STT3B, PDE7A, RIGI, CDK14, ECSIT, KLF17, LMF2, TNNI2, FLT3, SMAP2, TAPT1, TAP2, HLA-F, STK39, LPL, ADGRL1, GRK5, ALDH9A1, POLR2K, SMARCE1, RPL13, CNKSR3, MFSD2B, EVI2B, KCTD9, TCEA1, THYN1, FUBP3, AASS, CLEC7A, KLK8, NTRK2, TCL1A, RTCB, PARL, EYA1, HASPIN, TRRAP, KIF18B, SLC25A45, RPAP1, MYH14, LCA5L, WDR12, PMFBP1, LDAH, LGALS1, NIP7, CSRNP1, FGF11, HLA-DOB, PISD, CSNK2B, FARS2, SLC25A29, TRA2B, ELL, FXR1, SARAF, SZT2, MFAP3, ING3, FAM3D, BMPR2, NAMPT, PAQR6, COG6, TYMS, NFYB, SPNS1, CALR, GPR34, CARD6, KRIT1, CLIP1, TMOD2, CD160, GLIPR1, UNG, TMEM183A, EVL, SGK1, PLEC, PIK3C2B, PAQR9, CAPG, PLAUR, AP4E1, GML, XCL1, GPR35, ALOX12B, MAPRE2, SMAD1, DHX58, PDLIM2, SUCLG1, CDK10, GPATCH2L, ETS1, GALNT6, SMIM11, IKZF2, NGRN, COX19, RPS2, MORF4L1, NID1, FHIP2A, CYRIB, NCF2, RAB21, PPIL1, GFI1, BMX, PTPRZ1, CORO2A, PSEN1, MPG, ASF1A, GSTM4, PPM1F, TMEM213, C19orf53, PRMT2, ADCY2, ACOT8, MTMR11, TMEM8B, HMHB1, L3MBTL3, EIF3E, ENTPD6, NDUFAF7, R3HDM1, RYR1, MRPL33, OAS1, PRMT1, FAM117B, CHEK1, YBX1, SAMHD1, RPS6KA5, RGS1, IGF2BP1, VARS1, OXT, MORC2, OR51E1, CHST2, CDKN3, CHMP7, DENND3, COX17, RECK, SNED1, TUBG1, FHL1, TNFRSF25, SLAMF7, NUDT4, NUMA1, MBOAT7, ANXA1, RPS27, RASGRP4, ZWILCH, PLAAT3, MYO5A, SCYL2, AIP, DIDO1, PPTC7, ETV6, EXT2, SELENOP, FNIP1, LIMD2, SSR4, UHRF1, MSRB1, RAMAC, TRIM29, TXK, H2BC5, SHFL, USP1, CLCC1, FGF10, LYRM9, UCHL5, SPSB1, ZGLP1, ARHGAP18, KIF19, IFITM3, SAMSN1, CCNG2, NXPE4
